Paper: PMC5977263
Source: Rummagene, which extracts columns of genes from supplementary tables. Genes are given as human symbols even where the study used another organism, and not in the table's order.

Column: viruses-10-00270.nxml--Name
Caption: (Roche Diagnostics, Shanghai, China), and 0.5 μL of each primer (forward and reverse, see **Table 1**)  Sequences of RNA oligonucleotidesTFF2MUC2ZO-1Claudin-3OccludinIFN-γIL-22IFN-αIL-17AGAPDHE. coli
Genes (5): GAPDH, IL17A, IL22, MUC2, TFF2
